Paper: PMC6636523
Source: Rummagene, which extracts columns of genes from supplementary tables. Genes are given as human symbols even where the study used another organism, and not in the table's order.

Column: ECAM2019-2630357.nxml--Gene_name
Caption: 192 potential targets were obtained from 108 active ingredients after removing the redundancy (Supplementary **Table 2**)  The overlapping targets for potential targets of the active compounds in DSLHG formula and the liver fibrosis-related targetsACEADAM17AKT1ALBALDH2ANGARAURKABMP2BMP7CBR1CBSCCNA2CDK2CDK6CYP2C9DPP4EGFRERBB4ESR1F2F7FABP4FABP6FGFR1FGFR2GALK1GCGSK3BGSTA1GSTP1HCKHDAC8HK1HSD11B1HSD17B1IGF1IGF1RJAK2KDRLCKLGALS3MAN1B1MAPK10MAPK14MDM2METMMEMMP12MMP13MMP3MMP8NOS3NQO1NR1H2NR1H4NR1I2NR1I3NR3C1NR3C2OTCPAHPARP1PCK1PDE4BPPARAPPARDPPARGPYGLRARBRBP4RENRHEBRHOARORARXRASERPINA1SHBGSOD2SRCSTAT1SULT2A1SYKTGFBR1TRAPPC3TTR
Genes (86): ACE ADAM17 AKT1 ALB ALDH2 ANG AR AURKA BMP2 BMP7 CBR1 CBS CCNA2 CDK2 CDK6 CYP2C9 DPP4 EGFR ERBB4 ESR1 F2 F7 FABP4 FABP6 FGFR1 FGFR2 GALK1 GC GSK3B GSTA1 GSTP1 HCK HDAC8 HK1 HSD11B1 HSD17B1 IGF1 IGF1R JAK2 KDR LCK LGALS3 MAN1B1 MAPK10 MAPK14 MDM2 MET MME MMP12 MMP13 MMP3 MMP8 NOS3 NQO1 NR1H2 NR1H4 NR1I2 NR1I3 NR3C1 NR3C2 OTC PAH PARP1 PCK1 PDE4B PPARA PPARD PPARG PYGL RARB RBP4 REN RHEB RHOA RORA RXRA SERPINA1 SHBG SOD2 SRC STAT1 SULT2A1 SYK TGFBR1 TRAPPC3 TTR
